Paper: PMC9245260
Gene lists read by software from the paper's tables and supplementary files (Rummagene). Names were converted to human gene symbols, whatever the organism studied; row order is not kept.

Column: 13023_2022_Article_2396.nxml--Gene
Caption: diagnosis was available for 50 of the 60 patients enrolled (83%), and previously described [**2**]  List of variants identified in hemyzygotic and homozygotic patients and related cardiac phenotypeIDSSGSHGNSGALNSARSB
Genes (5): IDS, SGSH, GALNS, ARSB, GNS
